Paper: PMC4970254
Gene lists read by software from the paper's tables and supplementary files (Rummagene). Names were converted to human gene symbols, whatever the organism studied; row order is not kept.

Column: 12864_2016_2850_MOESM6_ESM.xlsx-Sheet1-Unnamed_1
Genes (74): MECOM, RUSF1, SH3RF1, TMEM182, SUV39H2, UAP1L1, GALR2, TMEM117, ELP2, ALPK2, IGSF9, SP2, CPSF4, NOTO, PALM2AKAP2, MRPS6, ATP2A2, PECR, AP1S2, PSKH1, TGFBR1, COL5A1, SGMS1, CS, RPTOR, RHOB, RARS1, ALKBH5, ZCCHC3, BCAP29, CCND2, BAG6, ZDHHC2, YBX2, TAGLN3, SGCD, MYCT1, EHD4, RPS27, MTERF1, KMO, LHX3, WWOX, ACSS1, LRRN1, ARRDC1, BACC1, RIDA, AMACR, HES7, ADGRL4, PATZ1, H1-0, ITGA6, FST, ETV6, RHOBTB1, MYH14, PLCB4, HECW2, RALB, LPL, JCHAIN, MYL2, BRD1, PTPN13, CDH11, APP, TRARG1, TPM3, ACTN2, MYOD1, EXTL3, DHTKD1

Column: 12864_2016_2850_MOESM7_ESM.xlsx-Sheet1-Unnamed_2
Genes (137): SSH1, TOPBP1, SMC1A, UBFD1, ZNF235, HSD17B8, EPB41L5, NUP214, PFN4, PLAGL1, ANK2, MTCH1, CCDC142, TAOK3, TLR5, STAT6, MUL1, LZTR1, EIF6, DAPP1, SMAD2, WDR45, BAG3, CNTLN, FNDC5, AHCY, ME3, APLP2, KCNMA1, CPT2, LMO4, PDZD8, PCYT1A, CDK5RAP2, NPM1, FRS2, NIPBL, OTUD1, DNAJA1, BMPR2, IRS1, HSPA2, DNAH11, IGSF9, CYP24A1, RASSF5, EEF1A1, PRDM10, ABRAXAS2, CRCP, WDR17, WNT16, FGFR1OP2, SRRM2, TRMT112, STAG3, AGPAT1, ICMT, PDHA1, ZC3H7A, IGF2BP2, ACTR1B, MGMT, SEZ6L2, DCAF5, PHB2, TRIB2, USP24, PPME1, SEC63, ECE1, SRGAP2, LMTK2, PITPNB, PIGR, NME2, KIRREL1, SNX30, PTPN21, AHNAK, TRAPPC9, ENO4, DUSP7, SRRM1, ATP5ME, EHHADH, DDR2, FXR2, ZC3HAV1, SETD3, KDM7A, PGF, SNAP29, MGLL, KRT15, BCORL1, GRK3, CBX5, POGZ, KIFBP, SLC4A4, SOBP, CASP10, CDH11, SPTBN5, LITAF, HERC1, PPT2, ATXN2, ZFP36L1, OPALIN, UQCC1, KIAA0930, ARMCX5, HECW2, CPEB4, APP, SMAP1, CTSS, BTAF1, MN1, PSEN1, PPP2R5D, LRCH1, DHX9, KLF6, SMG1, DICER1, BRPF3, TTLL4, KMO, CD44, FIGN, DBNDD2, TMEM101, UGGT1, PPARD

Column: 12864_2016_2850_MOESM4_ESM.xlsx-S2_dmg-Unnamed_1
Genes (335): TJP2, SECISBP2L, DDHD1, PPP1R12A, ERP44, TCP11L2, PPP1R11, USP8, MUC13, MSH2, FAM135A, CEP350, MAP3K2, ZC3H12C, ENTPD5, PALM2AKAP2, PARD3B, NSD3, TRIP12, ANKRD34A, SMARCA5, RPS6KA3, BAZ1B, THOC2, REL, TIPRL, TMEM65, HYCC1, SMCHD1, PPP2R5E, MYO6, USP13, VPS50, WWP1, RIC8B, PBRM1, NKTR, PFKFB2, NFIB, NR3C1, TAOK3, IL6ST, FAM120A, RTN3, LMAN1, LIMCH1, SLAIN2, ZNF287, RAD21, NLN, UBN1, DGCR2, ZFYVE9, BTBD1, PTEN, USP34, MRPS35, XBP1, TLK1, SMC2, TSC22D1, RC3H2, NFIA, PICALM, TTLL7, EMILIN2, AP4E1, SOS2, MANEA, CEP295, SPAST, PLA2G7, DSTYK, PCGF5, ABL2, FUBP1, OXR1, ZNF574, ATP2B1, CTIF, AEBP2, ZC3H14, PDS5A, VKORC1L1, NIPBL, NT5DC1, PKN2, ZNF638, AHNAK, CMTM6, KCTD9, RPS6KB1, ERBIN, ASCC3, CAB39, TGS1, LGR5, AHR, CLASP2, HBS1L, ZFP69B, CSE1L, ZZEF1, DMD, BPTF, KCNN3, NCOA7, RFK, SLC8A3, TRPM7, TCF4, INTS6, RSF1, GTF2H3, EPC2, IBTK, CNIH1, JMJD6, ANK2, AR, G2E3, AGO1, PREX2, CCNT2, UTP20, VGLL3, TBL1XR1, KLHL31, TTC7B, TMEM184B, PTAR1, ATXN1, FBXO30, ZNF507, VPS4A, DDR2, ARFGEF1, IDE, PM20D2, DNAJC13, FASTKD1, PLCE1, GPR155, SMAD4, SNTB2, BIRC3, PKP1, DIS3L2, PHTF2, BCL7B, SCAPER, MIB1, MIOS, ZBTB38, LMBRD2, PER3, EPB41, OSGEPL1, ALMS1, ZBTB11, KIF21A, DMXL1, UTRN, MPDZ, KPNB1, CCDC142, DHX29, METTL14, CACNA2D1, PRRC2C, TRIP11, GTF2A1, ZNF292, LCORL, AGTPBP1, TRIM9, POLI, WNK1, RLF, AGPS, CMYA5, COX10, PUM2, OPA1, NUS1, SYNE1, RAD54B, RECQL, CHD1, GTPBP1, ERO1B, ZEB2, ARRDC4, HLTF, MDFIC, DCTN4, EML4, RB1CC1, CNOT6L, LRPPRC, PHIP, EIF1AX, BIRC2, AFG2A, DEK, SDAD1, TAB2, SUSD1, NIN, ZNF280B, SMG5, UBXN7, RIF1, ADD3, HIF1A, ZNF644, ZZZ3, SCARB2, SP3, CLINT1, FBXW7, SMAD3, GGTA1, HCFC2, JAK1, ZHX1, N4BP2, CAPN7, TMBIM4, MSL2, MYEF2, DCUN1D1, SUV39H2, STT3B, MAPK8IP3, ITGA6, KCNJ11, PRKD3, ADAMTS20, TMTC4, PDK3, LNPEP, DENND4A, ATP8B1, CD164, RBM26, MIGA1, MBNL2, RNF138, ZNF652, DCAF10, BRWD1, CHD7, KIDINS220, GRSF1, RB1, STRN, PRPF40A, MIA2, LACTB2, VPS18, SNAPC1, KRT75, INPP4B, JMJD1C, LYST, PAPOLA, FRYL, RAB11FIP2, GPM6B, BDP1, KIFBP, CUL5, PTPN4, FTSJ1, PDS5B, XIRP2, ZNF24, BCL7A, PRUNE2, UBR1, TUT4, MMRN2, EEA1, UBAP2, TCEA1, FAM169A, PPP4R3B, ANKRD13C, UBE3A, ACSL3, SPEG, ATR, PLCB4, ZC3H11A, PREPL, MTERF2, PHF20L1, BBX, ATAD2B, MPHOSPH10, NFAT5, USP28, APLF, GUCY1A2, ANKRD17, USP45, RICTOR, RFC1, LRRN3, ZNF25, ZNF839, NT5E, FILIP1, DLG1, WIPF3, COL6A3, ABRAXAS2, SRRM1, PIGN, KLHL24, WAC, BRD10, SLC44A1, USP15, SEL1L, STAG2, PIK3C2A, SPG11, CALCRL, MALT1, PNISR, POLR1F, BMPR2, CAND2
